Paper: PMC8906961
Gene lists read by software from the paper's tables and supplementary files (Rummagene). Names were converted to human gene symbols, whatever the organism studied; row order is not kept.

Column: BMRI2022-7031269.nxml--Filters
Caption: copper (Cu) filters (F1-F7) (10 mm × 10 mm in size) with different thicknesses (**Table 1**)  Filter settings and effective and relative radiation dosesF0F1F2F3F4F5F6F7
Genes (5): ATP5PF, F2, F3, F5, F7
